Paper: PMC9771737
Gene lists read by software from the paper's tables and supplementary files (Rummagene). Names were converted to human gene symbols, whatever the organism studied; row order is not kept.

Column: cdr-5-4-926.nxml--Unnamed_0
Caption: function, mutational rate in PDAC, and prior studies examining radiation sensitivity is displayed in **Table 1**  Significantly upregulated genes in both radiation resistant pancreatic cell linesGene IDAPLNRAQP3ID1ID2SPP1TNS4ZDHHC8P1
Genes (6): APLNR, SPP1, AQP3, ID1, TNS4, ID2
